Paper: PMC12705358
Source: Rummagene, which extracts columns of genes from supplementary tables. Genes are given as human symbols even where the study used another organism, and not in the table's order.

Column: fimmu-16-1711451.nxml-Table_1-Gene_name
Genes (9): MSL1, STAT3, BIRC3, HLA-A, MSL2, GAPDH, CD274, KAT8, MSL3
